Paper: PMC9886711
Source: Rummagene, which extracts columns of genes from supplementary tables. Genes are given as human symbols even where the study used another organism, and not in the table's order.

Column: 11357_2022_Article_636.nxml--Gene_symbol
Caption: using the high-capacity cDNA synthesis kit (Applied Biosystems, Thermo Fisher Scientific), which was diluted **1**  Sequences for primers used in the studyCOL1A1COL1A2COL3A1COL5A1COL5A2COL6A1COL6A2COL6A3COL12A1COL14A1LOXP4HA1TIMP1TIMP2TIMP3TIMP4ADAMTS1MMP2MMP3MMP9MMP13IGF1TGFB1CTGFVEGFAPDGFAFGF2TNCDCNTNMDTHBS1THBS2FN1ECM1SPARCVCANBGN
Genes (37): THBS1 TIMP3 MMP2 MMP9 VCAN TNC LOX COL5A2 COL3A1 TIMP4 COL6A2 TIMP2 THBS2 FN1 PDGFA VEGFA CCN2 COL5A1 FGF2 COL12A1 COL1A1 COL6A1 TNMD SPARC BGN TIMP1 IGF1 ECM1 DCN COL6A3 MMP13 ADAMTS1 MMP3 P4HA1 COL14A1 TGFB1 COL1A2
